Paper: PMC10782702
Gene lists read by software from the paper's tables and supplementary files (Rummagene). Names were converted to human gene symbols, whatever the organism studied; row order is not kept.

Column: 12935_2023_Article_3203.nxml--MicroRNA
Caption: cells found that hsa_circ_0007312 promotes third-generation EGFR-TKI resistance through pyroptosis and apoptosis via the miR-7**6**  Summary of the studies conducted on the therapeutic application of circRNAs in solid tumorsTEK + BB3:B23TEKEGFR-TKIIGF1RERBB3ROR1ERBB2c-metEPHB4ROR2ERBB4METDDR1DDR2
Genes (6): PTEN, VEGFA, ARMCX1, IGF1R, SOCS1, MAP3K1

Column: 12935_2023_Article_3203.nxml--Target
Genes (11): EPHB4, ERBB2, IGF1R, ROR2, MET, ERBB4, ROR1, ERBB3, DDR2, DDR1, TEK
